Paper: PMC12043453
Source: Rummagene, which extracts columns of genes from supplementary tables. Genes are given as human symbols even where the study used another organism, and not in the table's order.

Column: fmed-12-1529074.nxml-Table_5-mRNA
Genes (8): ACSL4, ASAH1, CRYL1, ETFB, HSD17B3, HSDL2, PTGS2, UROD

Column: fmed-12-1529074.nxml-Table_5-TF
Genes (40): AR, BCL11A, CEBPA, CEBPB, CTCF, EGR1, ELF1, EP300, ERG, ESRRA, FOS, FOSL2, FOXA1, FOXA2, GABPA, GATA1, GATA2, HNF4A, HOXB13, JUN, JUND, MAX, MYC, NR3C1, NRF1, POLR2A, RAD21, RELA, RUNX1, RUNX1T1, SMAD3, SMARCA4, SMC3, SP1, SPI1, STAG1, STAT3, TBP, USF1, YY1

Column: Supplementary_file_1.xlsx-TableS1-849_Genes_Related_to_Fatty_Acid_Metabolism
Genes (690): AACS, AADAT, AASDH, ABCB11, ABCC1, ABCD1, ABCD2, ABCD3, ABCD4, ABHD1, ABHD16A, ABHD2, ABHD3, ABHD5, ACAA1, ACAA2, ACACA, ACACB, ACAD10, ACAD11, ACAD9, ACADL, ACADM, ACADS, ACADSB, ACADVL, ACAT1, ACAT2, ACBD4, ACBD5, ACBD6, ACBD7, ACE, ACLY, ACO2, ACOT1, ACOT11, ACOT12, ACOT13, ACOT2, ACOT4, ACOT6, ACOT7, ACOT8, ACOT9, ACOX1, ACOX2, ACOX3, ACOXL, ACSBG1, ACSBG2, ACSF2, ACSF3, ACSL1, ACSL3, ACSL4, ACSL5, ACSL6, ACSM1, ACSM2A, ACSM2B, ACSM3, ACSM4, ACSM5, ACSM6, ACSS1, ACSS2, ACSS3, ADH1A, ADH1B, ADH1C, ADH4, ADH5, ADH6, ADH7, ADIPOQ, ADIPOR1, ADIPOR2, ADORA1, ADORA2A, ADSL, ADTRP, AGR2, AGTR2, AIG1, AKR1C1, AKR1C2, AKR1C3, AKR1C4, AKT1, AKT2, ALAD, ALDH1A1, ALDH1B1, ALDH2, ALDH3A1, ALDH3A2, ALDH7A1, ALDH9A1, ALDOA, ALKBH7, ALOX12, ALOX12B, ALOX15, ALOX15B, ALOX5, ALOX5AP, ALOXE3, AMACR, ANGPTL3, ANXA1, AOAH, AOC3, APBA1, APEX1, APOA1, APOA4, APOA5, APOC1, APOC2, APOC3, APOD, APOE, APPL2, AQP7, ARL6IP1, ARL6IP5, ASAH1, ASAH2, ASAH2B, ASS1, ATP1A2, ATP6V1B1, AUH, AVP, AVPR1A, AVPR1B, AWAT1, AWAT2, BAAT, BAD, BCKDHB, BDH1, BDH2, BDKRB2, BLVRA, BMPR1B, BPHL, BRCA1, C3, CA2, CA4, CA6, CAT, CAV1, CBR1, CBR3, CBR4, CCK, CCN2, CCNB1, CD1D, CD36, CD74, CDK4, CEACAM1, CEL, CES1, CES2, CHKB, CIDEA, CLDN1, CLN8, CNR1, CPLX1, CPOX, CPS1, CPT1A, CPT1B, CPT1C, CPT2, CRAT, CREB1, CREM, CROT, CRYL1, CRYZ, CYP1A1, CYP1A2, CYP1B1, CYP24A1, CYP2A13, CYP2A6, CYP2A7, CYP2B6, CYP2C18, CYP2C19, CYP2C8, CYP2C9, CYP2D6, CYP2D7, CYP2E1, CYP2F1, CYP2J2, CYP2S1, CYP2U1, CYP3A4, CYP4A11, CYP4A22, CYP4B1, CYP4F11, CYP4F12, CYP4F2, CYP4F22, CYP4F3, CYP4F8, CYP4V2, CYP7A1, CYP8B1, D2HGDH, DAGLA, DAGLB, DBI, DECR1, DECR2, DEGS1, DGAT1, DGAT2, DHCR24, DLD, DLST, DPEP1, DPEP2, DPEP3, DRD2, DRD3, DRD4, E2F1, ECH1, ECHDC1, ECHDC2, ECHDC3, ECHS1, ECI1, ECI2, EDN1, EDN2, EHHADH, EIF6, ELOVL1, ELOVL2, ELOVL3, ELOVL4, ELOVL5, ELOVL6, ELOVL7, ENO2, ENO3, ENPP7, EPHX1, EPHX2, EPRS1, ERFE, ERLIN1, ERLIN2, ERP29, ETFA, ETFB, ETFBKMT, ETFDH, FA2H, FAAH, FAAH2, FABP1, FABP2, FABP3, FABP4, FABP5, FADS1, FADS2, FADS3, FADS6, FAR1, FAR2, FASN, FFAR1, FFAR2, FFAR3, FFAR4, FH, FIS1, FITM2, FMO1, FOXO1, FOXO3, G0S2, GABARAPL1, GAD2, GAPDHS, GCDH, GGT1, GGT5, GGT6, GGT7, GGTA1, GGTLC1, GGTLC2, GGTLC3, GHSR, GIP, GIPC1, GIPR, GJA1, GK, GK2, GLDC, GLS, GLS2, GLUL, GLYATL2, GNA11, GNA14, GNA15, GNAQ, GNPAT, GOT1, GOT2, GPAM, GPAT2, GPAT4, GPD1, GPD2, GPR31, GPX1, GPX2, GPX4, GRHPR, GRM1, GRM2, GRM7, GSTA1, GSTM1, GSTM2, GSTM4, GSTP1, GSTZ1, H2AZ1, HACD1, HACD2, HACD3, HACD4, HACL1, HACL2, HADH, HADHA, HADHB, HAO1, HAO2, HCCS, HIBCH, HMGCL, HMGCLL1, HMGCS1, HMGCS2, HPGD, HPGDS, HRH3, HSD17B10, HSD17B11, HSD17B12, HSD17B3, HSD17B4, HSD17B7, HSD17B8, HSDL2, HSP90AA1, HSPH1, HTD2, ID3, IDH1, IDH3B, IDH3G, IDI1, IGF2BP1, IL1B, IL4I1, INMT, INS, INSIG1, IRS1, IRS2, ITGB1, IVD, KCNJ10, KCNK4, KMO, KMT5A, LCN1, LCN12, LCN15, LCN9, LDHA, LEP, LGALS1, LIAS, LIPC, LIPE, LIPF, LIPG, LIPH, LIPI, LOC102724197, LONP2, LPGAT1, LPIN1, LPIN2, LPIN3, LPL, LTA4H, LTC4S, LYPLA1, LYPLA2, MAOA, MAP2K6, MAPK14, MAPK3, MAPKAPK2, MCAT, MCCD1, MCEE, MDH1, MDH2, ME1, MECR, METAP1, MFSD2A, MGLL, MID1IP1, MIF, MIX23, MLXIPL, MLYCD, MMAA, MMUT, MORC2, MSMO1, MTOR, NAAA, NBN, NCAPH2, NCOR1, NDUFAB1, NFATC4, NMB, NME1, NME2, NMUR2, NPY5R, NR1H2, NR1H3, NR1H4, NR4A3, NSDHL, NTHL1, NTRK2, NTSR1, NUDT19, NUDT7, OC90, ODC1, OLAH, OLFM4, OR51E2, OSTC, OXCT1, OXCT2, OXSM, OXT, P2RX4, PAM, PANK2, PC, PCBD1, PCCA, PCCB, PCK1, PCK2, PCTP, PDHA1, PDHB, PDK1, PDK2, PDK3, PDK4, PDP1, PDP2, PDPR, PDX1, PECR, PEDS1, PER2, PEX13, PEX2, PEX7, PHYH, PIBF1, PID1, PLA2G10, PLA2G12A, PLA2G12B, PLA2G15, PLA2G1B, PLA2G2A, PLA2G2C, PLA2G2D, PLA2G2E, PLA2G2F, PLA2G3, PLA2G4A, PLA2G4B, PLA2G4C, PLA2G4D, PLA2G4F, PLA2G5, PLA2R1, PLAA, PLCB1, PLCB2, PLCB3, PLIN2, PLIN5, PLP1, PM20D1, PNPLA2, PNPLA3, PNPLA8, POLD1, PON1, PON2, PON3, PPARA, PPARD, PPARG, PPARGC1A, PPFIA1, PPFIA2, PPFIA3, PPFIA4, PPP5C, PPT1, PPT2, PRAF2, PRDX6, PRKAA1, PRKAA2, PRKAB1, PRKAB2, PRKAG1, PRKAG2, PRKAG3, PRKAR2B, PROCA1, PRXL2B, PSEN1, PSME1, PTAFR, PTGDS, PTGES, PTGES2, PTGES3, PTGIS, PTGR1, PTGR2, PTGR3, PTGS1, PTGS2, PTPRG, PTS, QKI, RAB3A, RAB3GAP1, RAP1GDS1, RDH11, RDH16, REEP6, RETSAT, RGN, RIMS1, RPS6KB1, RXRA, S100A10, SCAP, SCD, SCD5, SCP2, SDHA, SDHC, SDHD, SERINC1, SESN2, SGPL1, SIRT1, SIRT4, SLC17A6, SLC17A7, SLC17A8, SLC1A1, SLC1A2, SLC1A3, SLC1A6, SLC1A7, SLC22A13, SLC22A5, SLC22A9, SLC25A1, SLC25A12, SLC25A13, SLC25A14, SLC25A17, SLC25A18, SLC25A20, SLC25A22, SLC25A27, SLC27A1, SLC27A2, SLC27A3, SLC27A4, SLC27A5, SLC27A6, SLC2A1, SLC38A2, SLC38A7, SLC45A3, SLC5A8, SLC7A11, SMARCD1, SMS, SNAP25, SOX9, SPX, SRC, SREBF1, SSTR4, STX1A, STXBP1, SUCLA2, SUCLG1, SUCLG2, SYK, SYT1, TBXAS1, TDO2, TECR, TECRL, TH, THBS1, THEM4, THEM5, THNSL2, THRSP, TLR2, TNFRSF11A, TNFRSF1A, TNFSF11, TP53INP2, TPI1, TREX1, TRH, TRIB3, TSPOAP1, TWIST1, TYRP1, TYSND1, UBE2L6, UCP1, UCP2, UCP3, UGDH, UGT1A8, UNC13B, UROD, UROS, VAMP2, VNN1, WDTC1, XBP1, XRCC5, YOD1, YWHAH, ZC3H12A
